Paper: PMC3813699
Gene lists read by software from the paper's tables and supplementary files (Rummagene). Names were converted to human gene symbols, whatever the organism studied; row order is not kept.

Column: pone.0076438.s011.xlsx-COSMIC-Unnamed_2
Caption: 10, and 11 with metrics provided in Table S1. CNV results are provided in **Table S2**  Click here for additional data file
Genes (37): BCL10, BCL9, CARS1, CDX2, CHIC2, CYLD, DAXX, DEK, EGFR, FGFR3, FIP1L1, FLT3, FNBP1, FOXP1, H4C9, HMGA1, IRF4, KDR, KIT, KRAS, MAF, MITF, MYC, MYCL, NOTCH2, NSD2, NUP214, PDE4DIP, PDGFRA, PHOX2B, POU5F1, RAP1GDS1, RPL22, SUFU, TET2, TNFRSF14, TRIM27
